Paper: PMC9851512 (part 2 of 2)
Source: Rummagene, which extracts columns of genes from supplementary tables. Genes are given as human symbols even where the study used another organism, and not in the table's order.

Column: pone.0280649.s001.xlsx-AT0h_vs_TT0h_TT_DOWN-GeneSymbol
Genes (622): CEBPB, EVA1A, NR1D1, NSD1, ARF6, HNRNPU, TFRC, NR4A3, TXN, TLR4, LRRC15, BTG1, DKK1, NCDN, DNAH17, RBM19, YES1, ALK, LDOC1, PDE2A, DUSP6, HOXC10, RTN4RL2, ETS1, ISG20, ABCE1, PPP6R1, MAGI1, PSMA7, CBR1, SLC2A3, HK1, ABCC6, IFI6, RAB7A, MFSD1, PRPF3, LGALS3, CA12, TNIP1, LMO4, MMP3, PDGFRA, EMP3, EHD4, SERPINE1, SMOX, PES1, ASB6, NCLN, SLC20A2, ATP1B3, PSMD12, PCOLCE2, DHX32, PNMA1, RGS16, DHX15, ITGB2, DRAP1, CDC42EP3, AGO2, MYO5A, ANXA1, TCF7, RSL1D1, AMPD2, SACS, PRG4, AMD1, GFPT2, C1QTNF1, TIPARP, KDM2A, PBX1, C3, GPNMB, GNL2, PEG10, SLC9A7, UHMK1, MAST4, LRRC8C, HMGA2, EPG5, EIF1B, CFD, ARSJ, RMDN3, KMT2D, SNX8, BLTP3B, NR4A2, CCBE1, EIF4G1, USP36, ABL1, PCDH7, LY6E, PREX1, CCT8, GDF6, METRNL, TSC22D1, SLC5A3, IL33R, LRRC32, EAF1, ELOA, PLA2G4A, P4HA2, INSIG1, RHOB, PPM1G, RTKN, FGF7, HAS1, UPP1, LIFR, CD44, GKAP1, ALAS1, GRIN3A, FMNL3, ITGA2, EML1, NAV3, NEFM, ADGRG6, RPS6KA1, MYBBP1A, CCND1, RGCC, NUCLEOLIN, LRRC59, NRG1, SLC19A1, ABL2, TCP1, DDX3X, ACTG1, NOTCH2, PDCD6IP, GPRC5A, BPGM, CCT5, TSR1, SQSTM1, DCTN5, WDR43, EIF4A1, HMOX1, IQGAP1, NOLC1, SOCS3, TMEFF2, TYMP, ATP6V0D2, DDX39A, CCT4, PCBP1, ELK3, DPT, HERC1, EGFR, MAP1B, RASA1, ATP13A3, TREM1, ARL4C, NQO1, SMN1, ZNF503, RCAN3, STMN2, TMEM87A, HOXA7, CAPRIN1, UAP1, VARS1, YWHAZ, RGS2, CCDC86, DOCK2, ABCF1, APC, RAN, CTSK, ACTB, RNF4, GPD2, GJC1, EIF4H, RANGAP1, ASAP2, PTGS2, TOMM40, MORC2, H1-0, FOSL1, FLNC, GLRX, CAPN2, LETM1, SH2D5, ATP11A, NREP, GBE1, TRPC6, LXN, SOD2, HTRA3, SACK1G, GBA1, CEMIP2, CTSL, MCFD2, LMX1A, ZBTB21, CHD8, CCT2, C2CD4A, ARHGEF40, CAMKK1, PLAUR, IL6, PCDH18, CDH17, ARHGAP24, VIM, H2BC12, ENPP1, AGPAT5, MBNL1, SLC6A8, NOB1, DUSP7, MFSD2A, CPT1A, KCNMA1, ATP1A1, VCP, SRGAP1, YWHAG, KIF3B, ALCAM, FTL, A4GALT, PARD3, RBPJ, CBLB, TP53BP2, GSPT1, CEACAM6, MSN, PEAK1, ATP1B1, ARC, UBR4, KIRREL1, PTGIR, HM13, PXN, FXR2, FGFR1, MDM2, FKBP1A, TGFBR3, DDX56, METTL13, CXCL1, HIPK2, DHX9, PDLIM4, TSHZ3, ERN1, CHSY1, PPP1R15A, KIF3C, GPAM, ELAC2, MAP2K1, SDC1, TBC1D24, BMP2, CPXM1, RNF40, IL17RC, BICD2, STIP1, SLC39A14, B2M, E2F7, PPP1R14C, PTBP1, RASA3, MYEOV, SUPT5H, MYO10, PDP1, PSD3, ELOVL1, GTPBP4, ZEB1, LRRFIP1, GNG11, TPM3, MMP1, ACTR2, ERRFI1, JARID2, NOL6, ATOSB, IL13RA2, ITGA5, SLC25A22, ACLY, MLC1, RGMB, NUDT4, SPRY4, DOT1L, CYP1B1, PTK2, PROCR, FRMD6, CSPG4, DSEL, PLEC, PTPN12, BCL9L, NCALD, SPHK1, IER5L, LIMD2, TNFRSF10A, IGFBP3, STX1A, ACTR3, TRPS1, KITLG, SYNJ2, FOSB, FRMD4A, MYO9B, MTAP, LDHA, NTM, GATAD2A, GLDC, CD83, IFI30, MAP4K4, FGF16, ARHGAP22, SIPA1L3, CHST2, DCN, CSRNP1, KDM6A, PPIF, STRN4, DKC1, LPXN, HYPK, PARP12, GOLGA3, SERPINB2, SOCS2, TGM2, ODC1, C1QBP, SEMA7A, SLC35E4, EIF4G2, ATP2B1, CLIC1, CDKN1A, TRIM8, HECTD1, CD9, CSMD2, SLC20A1, CLMP, FTH1, OAF, CSF1, TWIST2, ABTB3, VDR, NAT16, TRIB1, FKBP4, NGEF, PCDH9, PHACTR3, B3GNT2, CD70, EDEM2, ARL4A, MAFF, NAV1, ZBTB40, DPP9, BASP1, SLC22A4, PGF, DYNC1LI1, HAS2, DDX21, RRP9, SPEN, EIF3A, ST3GAL4, VEGFA, ANGPT2, G3BP1, CCT6A, WNT9A, MIDN, ABHD5, WHRN, PPP1R18, QSOX2, JADE2, ATP6V0B, LRIG1, C10orf90, TRIO, BDKRB1, TALDO1, SERTAD2, HSPH1, PDPN, GPAT4, MMP10, KCNJ15, FHOD1, MCL1, SLC16A1, ALDH1A2, GAPDH, CEP170, NIBAN2, DBN1, MYC, SLCO2A1, FLRT3, PRSS23, NIPAL3, ACSL4, ADAM12, LMNA, HS3ST3A1, UTP4, MMP2, IER2, PLEKHO1, SLCO4A1, DCAF1, KCNN4, VDAC2, LYAR, TBX3, DENR, CDCP1, MMP9, SLC44A5, HSPA8, PMEPA1, PRDX1, ATP2A3, UHRF2, SMIM3, CSTB, FURIN, NR1H2, PANX2, MRPS6, WNK1, ID1, IL1A, RRS1, ETV1, HMGA1, CCT3, VEGFC, PMAIP1, FH, ISG15, SOX4, DHRS7, EIF3B, ZNF618, LIMK1, MFSD12, DDX27, M6PR, ANTXR2, IFRD1, CREG1, SPRY2, CYP4F11, SRXN1, CPM, BZW1, CAV2, THBD, AKAP13, CNPPD1, BST2, IRS2, AUP1, MTCL1, SLC16A3, NEK7, CACNA1A, SCARB2, BIRC2, EZR, LGALS3BP, ANGPTL4, UBC, UTP20, MMP12, IER3, SAFB2, NOP2, NUP50, UCK2, TFPI2, HBEGF, MMP14, PALM2AKAP2, SLC4A7, FNDC3A, FJX1, BCL2L1, ITPRIP, ZMIZ1, TIPE3, HOXA10, ALDH1A3, WNK2, GPR68, PDCD11, PCP4, PARVB, ADRM1, PALLD, ST3GAL1, P4HA3, SMAP2, NGF, ACKR4, CAV1, PTP4A1, CXCL14, FBXO32, UBE3C, PPP1R3B, LMCD1, ENTPD7, LRP8, IFNE, HYCC1, TBC1D9, ANXA5, PHLDA2, NDRG1, SMURF2, UGDH, PAQR9, AFF1, NAMPT, FGF18, TGFB1, TIMP3, CLUH, PGD, NSUN2, PLAU, DENND3, LIMS1, ADM, CBX6, HCFC1, GDNF, ADRA2A, NOP56, IQSEC1, TNFRSF10B, ZNF710, PFKFB3, MAP2K3, XYLT1, GHR, PHLDA1, KLF6, TAGLN2, C2CD4B, CBL, OASL, ITPR3, BIRC6, PLCL2, TXNRD1, CYLD, HSP90AB1, PRRC2C, KDM1A, KLF7, KLHL21, CTSH, RBP4, IL11, SERPINE2, DISP1, PNP, SMS, VGF, TNFRSF1B

Column: pone.0280649.s001.xlsx-MA0h_vs_TT0h_TT_UP-GeneSymbol
Genes (112): DPYSL3, GJB3, CYGB, TGFBI, LAMB3, SMOC2, ID1, GJB2, MYH2, WFDC2, COL7A1, TINAGL1, SERPINB5, IL11, JAM2, CYP39A1, THBS4, TSPAN2, CPE, CALD1, PALM, TAGLN, CDKN2B, MGP, ACTA2, ABI3BP, RARRES2, PERP, KRT6A, ALDH1A3, ENC1, GADD45B, NGF, ATOH8, PODN, KRT16, ABCC9, CCN1, KRT14, IGFBP7, LAMA3, LMOD1, TPM1, CCDC80, CNN1, PKP1, KRT13, FBLN2, LAMA2, PAWR, FXYD6, ITGB4, RAI14, LAMC2, CERCAM, ASPN, IL6, KRT5, LMCD1, KRT15, LRRC32, IRAG1, STAT1, FAM107B, TACSTD2, COL17A1, PCSK6, CRIM1, SFN, SOD3, ITIH5, SRGN, MFAP5, SERPINE2, EFEMP1, COL4A2, EVPL, OLFML1, DSP, ACAN, COL4A1, FBLIM1, KRT8, JUP, DSG2, KCNJ8, SERPINE1, MYH1, CLDN4, IRF6, CCN2, CHRDL1, PRELP, FLNB, TREML2, EMILIN2, FMOD, CRYAB, SLIT3, SACK1G, COMP, CD248, TRIM29, DSC2, JAG1, PRSS23, IL20RB, CDH1, SFRP1, ADGRD1, AREG, LGMN

Column: pone.0280649.s001.xlsx-MA0h_vs_TT0h_TT_DOWN-GeneSymbol
Genes (78): DYSF, NGFR, SMYD1, EDNRB, DES, PVALB, MYOG, ACTA1, CAVIN4, IGFBP4, MYMK, TNNT2, COL6A1, MYH8, MYL11, ADGRG1, RAPSN, ENO3, PTGDS, TNNC2, HJV, ARPP21, TNNC1, PADI2, APOC1, ANKRD10, SIX2, APOE, ACTC1, TNNI1, MYOD1, COL6A2, EGLN3, ATP1A2, CTSL, RASSF4, DKK3, CASQ2, COL15A1, KLHL41, IGFBP6, OLFML2B, OGN, RBM24, CHRNB1, BIN1, KRT81, S100A4, CDKN1C, IRX3, SYNPO2L, GPNMB, IGFBP2, MYH3, ZNF106, CLDN5, MYL4, CHRNA1, MYL1, TNNT3, SERPINF1, ITGA7, CYB5R1, CDH15, PCOLCE, SEMA6B, TGM2, NEB, NCAM1, ASB5, TNNT1, TSPAN15, CSRP3, MYO1D, ACTN2, NES, VASH2, AIF1L

Column: pone.0280649.s003.xlsx-TTATMA_10E-10_1076genes-GeneSymbol
Caption: in the AT group. We also identified 1076 DEGs on the stipulation of CON-B (**S3 Table**)  Differentially expressed genes with the condition of FDR < 10−10 in TT, MA, and AT.(XLSX)  Click here for additional data file
Genes (919): DHX36, PIN1, UTRN, CYTH2, COX14, LRPPRC, ADNP, RPL27, ZC3H13, FBXL3, MAN1B1, PRDX1, RAB2A, DNAJC13, FKBP2, HNRNPH3, CDK4, SLC4A7, ACTR2, STT3B, STAC3, CCAR1, ATG2B, SLC39A6, MET, HNRNPA1, HBA1, RPL7A, PSMC3, LMAN2, EIF3E, PTP4A1, APPL1, NT5E, SERPINE1, PHB2, CLDN5, SELENOM, PSMC4, NENF, RB1CC1, TOP2B, TFRC, GADD45GIP1, FBXO11, TMEM120A, PHLDB2, TRAF7, RABAC1, UBB, ATAD2, DST, CSE1L, DPH3, RPL35, SUSD6, CLCN3, ANO6, NRP1, TMEM131, ZNF260, CASQ2, SRRM2, APEH, RPS23, MBD3, RPL37A, NKTR, CDV3, DDX46, AKT1, NIBAN2, SSR2, PTGDS, CHRND, PLAC9, RPN1, STK25, TPR, RAB5C, MEA1, CCSER2, ATP2B1, MYL11, MAFF, COX6C, EIF3G, ARL8B, MYL2, PDE8A, NUBP2, KIF2A, VEZF1, TMF1, USP7, IL6ST, APOE, PGM3, VCAN, DES, ZNF146, PGK1, APRT, RASA1, PTPA, ALDH1A3, YES1, TNNI1, MRPS34, TMED5, ETFB, APEX1, NUCB2, SMC3, HNRNPA3, CMTM6, TMEM14B, HPCAL1, ZNF518B, PAFAH1B3, HERC4, SH3BGRL3, MRPL11, HSPA8, NEDD4, TOMM22, TSPAN9, EPRS1, WDR43, ADAM10, CEP170, RPS16, RNF11, PPDPF, FKBP8, SUPT16H, ROS1, JMJD1C, GOLIM4, MAPKAPK3, ZFC3H1, PDS5A, SLC30A5, OAZ2, POLR2J, CAVIN3, SNURF, ZFHX4, GTF2I, IL11, CCT6A, ALDH3A1, LATS1, SACS, S100A6, SMC4, HECTD1, RPS26, ARFGEF1, DICER1, ZDHHC20, WDR3, RPL7, RABL6, HSPB7, ROMO1, PAN3, TNNI2, JOSD2, AIF1L, DCTN2, ITGB1, NDUFB8, DCTPP1, LRP3, SMCHD1, SZRD1, SPEN, CKB, TAF2, COL8A1, LMNA, PPP4R3A, PBRM1, TM9SF3, RARS1, BIN1, FLOT2, USP48, PRKDC, TMTC3, MRPL23, HIF1A, GNAI3, GSS, ALCAM, EEF1A1, BIRC2, CST3, ENAH, ZNF511, KPNA4, ATP13A3, EIF5, LY6E, SRSF11, CHD9, ATP5PO, RAB34, PICALM, RBM25, LAMTOR5, LUC7L3, PSME4, PTP4A2, SLC25A10, DNAJC10, SMARCA5, MRPL41, NID2, DPP7, TSPAN17, SS18, ACTR1A, ZFP36L2, TNNC2, ZNF462, TNNT1, ECHS1, PKN2, PGM1, PSMA7, ERBIN, IGFBP3, NAA10, LAMA4, NT5DC2, GSTP1, CPLANE1, RPS14, COL5A2, FBN1, LENG8, ENO3, RASSF4, ADAM9, ACOT11, TARDBP, SQSTM1, MACF1, ZFR, CDC42EP3, UNC45B, NAXE, ZNF638, SYTL2, TOPBP1, FGF7, ACTR3, SYNE1, TNRC6A, THBS1, RABGGTB, PNPT1, FIS1, OAF, OTUD4, TALDO1, RAI14, ROCK2, ACADM, FBL, PTEN, MAP1B, TENT2, RAB3GAP1, KMT2E, EFEMP1, SNX4, MDH2, VCP, POMP, PRPF40A, BCS1L, UBR5, GPX1, FN1, RPS3, HNRNPM, PCYT2, CNN3, BPTF, YTHDC1, VEGFB, GET3, CAPN1, RPS17, PTPRG, PSMB6, CANX, HEXA, LAMTOR1, APP, STOML2, RPS15, DYSF, CD63, DOCK7, CREB3, IQGAP1, DYNC1LI2, ACTN3, ARID5B, GOLGA4, USP47, ASH1L, TAMALIN, CHID1, NDUFS2, ADSS2, S100A2, SERPINA3, NRIP1, HDAC2, FLOT1, BTAF1, HSPB8, KLHL2, IBTK, UBC, ADORA1, COX8A, TRAPPC1, RPS10, NOP58, COPRS, CCT3, TMED9, ASCC3, SLTM, SEC24D, NIPBL, CYB5R1, MRPS25, SP3, FRMD6, SEPTIN7, MMP14, NDUFB9, GNAI1, PPP1R12A, SNRNP25, HNRNPDL, PLIN3, ATP5F1B, SMURF2, CAPZA2, ZNF281, CLIC1, HS2ST1, BANF1, DDX3Y, LTBP1, SLC25A11, MYOF, UHMK1, KIDINS220, IMPDH2, GABARAP, UGDH, PCDH18, HSPA4L, DDX18, XPO1, EIF3A, ATAD1, NUDT22, CNDP2, ECSIT, AHCTF1, TWF2, CCDC47, NID1, EEF1G, TRAPPC8, EEF2, RPL12, DDOST, XPOT, RPLP1, PC, RPL19, OPA1, RPS24, UCHL1, DIS3, TEAD4, ADGRG6, FAM178B, CLPX, SERBP1, ELK3, USP34, KLHDC3, PRDX2, DNAJB4, POMGNT1, SLIT2, EIF4G3, RPL8, HADHA, PSMD13, SLC25A24, MKI67, MARCHF7, PHF3, SENP6, SLC4A2, MZT2B, AKR1C1, PRMT1, JAK1, VPS26A, UBA52, SOCS6, EHBP1, CDKN1A, FBN2, NUCLEOLIN, MPDU1, UQCRC1, MRPS11, AGTRAP, SLC25A3, AMD1, UBR2, SCAND1, RSF1, METAP2, AP2S1, MVD, NMRK2, HDGFL3, PHPT1, PLOD2, PPIB, NGFR, TASOR, MIF, COL3A1, LGALS1, RNF5, HDGF, ATP5MC3, CARHSP1, PADI2, ADM, RND3, FABP3, NFE2L2, ATG101, GPX4, ARL2, MYL6B, MTDH, CEBPZ, DHX9, PRRC2C, MYOG, SBNO1, OST4, UBXN1, TIMM13, TPP2, BCLAF1, BCAP31, TASOR2, BOD1L1, CALU, SASH1, OGA, NXN, TRAM1, AKAP12, TMEM38A, ARHGAP21, NR1D2, ABI3BP, NCOR1, LAMB1, NEK7, EVA1B, TUFM, DDX3X, ANAPC11, RBPJ, HSPD1, SELENOW, TEAD2, MYBPH, ASAP1, DDAH1, ATP5PD, SSR1, FAM91A1, BRWD1, ARHGAP29, ACTA1, TOP1, EDF1, S100A16, AKAP9, PPP2R5E, SEC24A, EFR3A, NFIB, TSPAN33, SNRPB, TJP1, NSDHL, LIMS1, RPL32, NME2, DBN1, SLC38A2, SMDT1, NOP53, EGLN1, CEP350, PDLIM2, UBE2S, TRMT112, HSD17B10, WDR36, MAGED2, ADGRL2, ETS1, MXD4, UHRF2, RPL28, PTGS2, PDRG1, PSAP, CAV3, RRBP1, SLC7A7, PQBP1, DCTN3, NUPR1, ZRANB2, SRP54, STK11, CPD, TCP1, DPM3, MAF1, MON2, RPS4X, STAT1, ACTR1B, WNK1, RAP1B, RPLP2, YWHAZ, PEA15, FAT1, IDH2, OAZ1, TECR, CD164, SDAD1, NF1, ANKRD50, EIF3D, FUOM, TMEM258, TPM2, MKX, CLTB, CD109, PTOV1, RRAS2, GKAP1, TP53I3, STUB1, RLF, DMPK, COPE, PSMB4, PACSIN3, RPL29, PROS1, PCM1, RPS9, ERGIC3, RIOK3, CDC42BPA, FNDC3B, CTR9, AGGF1, ACSL4, PRDX6, TNNC1, NELFE, ANXA6, RPS21, RPP25L, ASPN, STX10, CYP1B1, MRPL28, CIAO1, UQCC2, CLIP1, ERI3, RPL10, CTSD, PAOX, CAPG, MYO1B, SFRP1, S100A13, ENDOG, ROCK1, SLMAP, EIF2B4, EIF5B, RPL18, KMT2C, IRF3, VPS51, USP24, ACO2, VPS4B, UBAC1, EEF1A2, NDUFB10, CYC1, ITPRID2, POSTN, FTH1, RIF1, CUTA, CACNG1, JPT1, SUZ12, FILIP1L, CUL5, SEC63, EIF4E, RPL13, SLC35A3, RBM26, STK16, AK1, PTGES3, TNNT2, MYL4, VPS28, UBXN6, UBE3A, DDX1, AIP, SURF1, ANXA5, HNRNPR, KIF13A, ZMPSTE24, ATP5MC1, COX4I1, ASAP2, RCN3, TENT5A, WDFY3, SYNCRIP, CDK14, ACTC1, HNRNPA2B1, MIA3, RSL24D1, APOC1, AP1S1, UACA, SLC25A6, SUCLG1, FLNB, RACK1, UGP2, SFPQ, VAMP5, HRAS, THOC2, ARHGEF12, TMED3, DBI, IPO7, RBBP6, COL4A2, COL12A1, ECPAS, TCF12, SMARCD3, PRKAA1, DLG1, AKAP11, RAB6A, LAMTOR4, EEF1D, ATR, ILK, SMYD1, ACBD3, NPC2, BIRC6, EIF4A3, PRDX5, FAU, CD151, COL4A1, IGFBP5, UBR3, ARF5, DDX5, PHB1, NAA15, CAB39, TMED2, RPS7, CIAO2B, ABLIM3, LTN1, PUM3, LGR4, PRKCI, EIF3I, GNB2, SETX, TIMM8B, ASPH, PVALB, PRR14L, MPDZ, GLS, SLK, TSPO, ABCE1, PDLIM3, SETD2, MCRIP1, NNAT, RRAS, POLR2F, TRIP11, HSP90B1, ACTN2, VPS4A, CAMSAP2, GNA13, CAPN7, MYO5A, RPL11, CTSL, RPL27A, RPL13A, PEAK1, TUBA4A, TUBA1A, MBNL1, CKAP5, SSR4, PTPN11, UAP1, MYL1, HNRNPH1, PEBP1, MFAP5, BZW1, MTIF2, SH3BP5, SPAG9, ZNHIT1, BACH1, API5, MICOS13, SHD, ANKRD13A, CCDC124, ANKRD28, TCEAL9, CCT7, RDH5, ANKRD11, NTMT1, SNU13, RSRC2, FAM89B, GALNT7, VAT1, LTAP1, BLTP3B, RPSA, CAND1, FKBP3, PRELID1, OTUD6B, U2SURP, HES6, GPD2, SEC23IP, TNNT3, PDCD6IP, USP9X, RNF6, USP25, RPS5, ATP5MC2, MRPL17, NCKAP1, IDH3B, TRIR, CAV1, PDGFRA, RAB10, YME1L1, GGNBP2, EBP, PUM2, MYMK, CD2BP2, WDR45, HIVEP2, AKR1B1, PPP4R3B, HAX1, MEX3C, TADA3, SERINC1, FAR1, PSMB5, SKIL, PSMD8, RAB1A, SOCS5, ZC3H11A, LSM4, RTN4, COMMD4, PRPF38B, ICE1, FAM171A2, RAPSN, NSA2, HINT1, NDUFV1, TRAF4, CDC50A, ARID4B, GNL3, ATP5MK, TMED1, TCERG1, BAX, APH1A, HJV, EIF3F, YJEFN3, RPS2, CRABP2, GSN, HSPA4, SLC30A9, MAN2A1, RPL17, ZNF593, RAB21, CCT8, COX6B1, EIF3K, MYCBP2, NDUFS3, ZEB1, CUL3, MPG, DDX21, COPS7A, SNX17, COL16A1, LRRFIP1, RPL15, SON, SPRED1, RPS11, MED13L, GJA1, SF3B1, FOXO3, TMEM208, RHOC, CRIM1, RPL3, RPS28, MPST, CIB1, NAMPT, HNRNPU, SNF8, MED13, NIN, CYBA, PTPN12, APC, SND1, UBL5, CCDC6, S100A4, RPLP0, MTCH1, CDH11, KIF5B

Column: pone.0280649.s004.xlsx-ALL_Cell_cycle_GO_0007049-GeneSymbol
Caption: Table, and 147 DEGs (39 up-regulated, 108 down-regulated) in the TM group (Fig 3; **S4 Table**)  Differentially expressed genes with the condition of FDR < 10−10 for TT and MA and FDR > 0.05 for AT.(XLSX)  Click here for additional data file
Genes (409): WEE2, MCM2, RBL2, TSC1, CDKN2B, SNX33, IRAK1, FBXL17, MEI1, CDK5, DBF4B, CCNG1, M1AP, NCAPG2, RMI1, CCNJL, CCNI, MAPRE1, DCTN2, TBC1D10B, TUBB2B, TUBD1, BIRC3, GADD45G, JUN, CCNB1, MAPRE3, TGFA, CENPV, WRAP73, SEPTIN3, CDK17, AURKA, KLHL9, SNX9, CDK5R2, CCSAP, XIAP, MEI4, GINS3, MAD1L1, LLGL1, CCNE1, TTK, RAB11FIP3, ANAPC11, CHORDC1, TUBB6, FBXW11, TUBB3, CDC14B, AURKB, TUBB4A, SASS6, SAC3D1, IRAK2, CDK1, MZT1, ARHGEF10, GADD45A, BRIP1, ECRG4, CNTROB, CCNJ, SCIMP, CSNK2A2, RAD51C, SEPTIN8, USP28, CCNB1IP1, NCAPH2, RTTN, WAPL, PLK1, ECT2, USP26, KIF4B, CCNB3, TMEM250, TERB2, ANAPC5, BTRC, CDK10, NABP2, ZNF830, RNF212B, RTKN2, ZWILCH, TRIP13, CCND1, PSRC1, CENPW, ZNRF4, CCNO, DCTN3, TUBA8, TUBGCP4, EFHC1, GPR132, EME2, CCNP, MIS12, HAUS7, CDK5R1, MEIOB, RAD17, GADD45B, IRAK4, ANKRD53, KIF18B, CDK5RAP2, CHEK2, ROCK1, KIFC2, PPP2CB, TUBAL3, TUBA4A, SENP6, SEPTIN11, DYRK3, TOP2A, BTG4, SPATA17, MRE11, JUND, TUBB1, CKS1B, SPICE1, TUBB, CDC25B, CCNH, INCA1, DSCC1, FAM9C, HAUS2, LLGL2, PIM2, USP29, RHNO1, SHCBP1, RAD9A, HAUS8, ROCK2, MCPH1, BUB1B, E2F1, BTC, CDK6, NCAPD3, AREG, PDS5A, AUNIP, HAUS4, ESPL1, CLTC, CENPS, CENPC, HBEGF, CKAP5, SNX18, AVEN, BTG3, CENPK, BCL2L11, SEPTIN14, DEUP1, MNAT1, CCNA1, MAPRE2, WDR76, SMC1B, SKA1, KLHL13, FAM9A, DCTN6, CDC14A, DBF4, AFAP1L2, TIPIN, TXLNG, NCAPD2, MKI67, CCND3, MCM3, HEXIM1, HASPIN, TP53BP1, SEPTIN5, SEPTIN7, CLASP2, CENPT, EPGN, WDR62, PARD6A, TICRR, NBN, PIM3, CEP63, NUSAP1, BUB1, CDT1, CDK18, ANAPC4, GMNC, SPIRE2, CDC14C, TUBG1, WDHD1, ANLN, CPAP, SKA2, MCIDAS, MAEL, RTKN, TUBGCP3, CEP120, MSH4, HEXIM2, CCNF, HAUS5, MAJIN, MCMDC2, CDKN2D, RAD21, DYNC1H1, ANXA11, PSME3, BUB3, TIMELESS, TUBGCP5, TUBA1A, SMC1A, RNF212, TUBA1C, PCM1, CRNN, SHCBP1L, SEPTIN9, NUMA1, UNC119, GINS1, KANK2, SKP1, CCNI2, CETN3, NDEL1, MUS81, CDC45, MYB, STAG3, ENTR1, NCAPH, KNSTRN, MEN1, JUNB, PSME2, CLASP1, DDX11, CEP295, CDC25C, FBXO5, ZWINT, RMI2, ERCC4, FANCD2, CCNG2, CDCA8, NSL1, CETN2, CDK2AP2, CDC25A, CDCA2, EREG, NABP1, PLK3, DOT1L, IHO1, ALMS1, TOP2B, MAP9, CEP192, C2CD3, TRIM37, POLA1, PARD6G, TERB1, DSN1, ZFYVE26, MTBP, REC8, MEIOC, FBXL3, CDK15, LATS2, TUBGCP2, NUF2, SPATA22, NEDD1, INSM1, MRNIP, RAD51, ABRAXAS1, CKS2, STAG1, RNF167, TEX15, SYCP3, RBL1, KNL1, BTG2, SPIRE1, GMNN, INSC, RAB11FIP4, NUPR2, CCNE2, RAD50, CDK3, KIF11, BIRC7, NDE1, KIFC1, GOLGA2, HNRNPU, FYRD1, ATM, MOS, MYBL2, PHF13, ITGB1BP2, MSH5, INTS13, PABIR3, BIRC2, SLX4, CETN1, PRC1, POLE, FAM9B, IRAK3, RB1, KIF4A, CDKN1B, BTG1, ESCO2, ERCC1, RAD9B, PARD6B, NIPBL, NDC80, ANKFN1, ABRAXAS2, PLK2, KIF18A, ORC1, SEPTIN12, PTPA, STAG2, VCP, TUBE1, LATS1, CCNA2, MCM6, BORA, CDK4, TUBGCP6, SHOC1, DONSON, NPAT, PSMC3IP, SEPTIN10, CDK5RAP3, ATR, STK33, JTB, MYBL1, NCAPG, CDK14, CDC26, USP37, KASH5, INSM2, CCNB2, PSME1, CDKN2C, EME1, CNTLN, KNTC1, ANXA1, PDS5B, RAD21L1, ANAPC1, SEPTIN6, SEPTIN2, CDK16, CYLD, STIL, MAU2, MAD2L1, ESCO1, KIAA1614, HAUS1, LTO1, RAD1, PAFAH1B1, CDC6, TEX14, LIN9, ZW10

Column: pone.0280649.s004.xlsx-DEGs_Cell_cycle_GO_0007049-GeneSymbol
Genes (13): PLK2, ANLN, SEPTIN9, SEPTIN11, PDS5B, BUB3, CDK1, TUBB3, CCNG1, ANXA1, TOP2A, KIF11, ECT2
